Paper: PMC13569428 (part 1 of 3)
Source: Rummagene, which extracts columns of genes from supplementary tables. Genes are given as human symbols even where the study used another organism, and not in the table's order.

Column: 41380_2026_3686_MOESM2_ESM.xlsx-S_Table_4_1_DLPFC-greenyellow-Unnamed_1
Genes (1847): AARS2, ABCA2, ABCC5, ABCE1, ABLIM2, ABR, ABT1, ABTB3, ACAP1, ACER3, ACIN1, ACOT6, ACOT7, ACTG1, ACTL6B, ACTN2, ACTR3C, ACYP2, ADAM10, ADAM11, ADAMTS10, ADAMTS12, ADAMTS14, ADAMTS17, ADAMTS18, ADAMTS2, ADAMTS8, ADAP1, ADARB2, ADCK2, ADCK5, ADCY10, ADCY4, ADD3, ADGRD1, ADGRG1, ADIPOR2, ADO, ADRB3, ADSS2, AFAP1, AFDN, AFMID, AGAP1, AGAP2, AGAP3, AGBL4, AGO2, AGPAT4, AHDC1, AHR, AHRR, AIG1, AIRE, AJAP1, AK1, AKAP1, AKAP3, AKAP6, AKR1E2, AKR7A2, AKT3, ALDH1A3, ALDH3A1, ALDOC, ALG5, ALKBH3, ALKBH5, ALKBH6, ALS2CL, ALX1, ALX3, ALX4, AMER2, AMPD3, ANGPTL6, ANKAR, ANKH, ANKLE2, ANKRD11, ANKRD13C, ANKRD27, ANKRD30A, ANKRD30B, ANKRD33B, ANKRD37, ANKS1B, ANO4, ANO9, ANP32A, ANTXR1, ANXA11, ANXA2R, ANXA5, AOX1, AP1M2, AP2A2, APBB1IP, APBB2, APC, APOB, APPL2, AQP1, AQP11, AQP5, ARHGAP1, ARHGAP22, ARHGAP45, ARHGAP9, ARHGDIG, ARHGEF10, ARHGEF17, ARHGEF18, ARHGEF3, ARID1B, ARID5B, ARL15, ARL5C, ARRB2, ARRDC2, ARSA, ARSG, ARSI, ARVCF, AS3MT, ASAH1, ASAP3, ASB1, ASB18, ASB2, ASH1L, ASPNAT, ASPRV1, ASTN1, ASTN2, ATF6B, ATF7, ATG13, ATG16L2, ATP11A, ATP1A1, ATP1B3, ATP2A3, ATP2C2, ATP4A, ATP4B, ATP5MC2, ATP5PB, ATP6V0A1, ATP6V0A4, ATP8A2, ATP9B, ATPAF2, ATXN1, AURKC, AXDND1, AXIN1, B3GLCT, BAALC, BAG6, BAIAP2, BBX, BCAT1, BCL11A, BCL2L10, BCL7A, BCL9, BCO2, BEND4, BEND7, BHLHA15, BHLHA9, BHLHE22, BIN1, BMP7, BMP8A, BMPER, BNIP3, BOP1, BORCS8-MEF2B, BPNT2, BRD4, BRF1, BRSK1, BRSK2, BSG, BTBD3, BTD, BTNL2, C10orf62, C10orf71, C1QL1, C1QTNF12, C1orf159, C1orf198, C1orf52, C1orf94, C2orf72, C3orf70, CA10, CABCOCO1, CABYR, CACNA1C, CACNA1E, CACNA2D4, CACNB2, CACNG4, CACNG8, CACTIN, CADM1, CALD1, CALM1, CALML5, CAMK2G, CAMK2N1, CAMTA1, CANT1, CAPN3, CARD11, CARHSP1, CARMIL1, CARMIL2, CARS1, CASZ1, CATSPER4, CATSPERG, CAV1, CBFA2T3, CBLN4, CBR1, CBX2, CBX8, CCAR1, CCDC149, CCDC154, CCDC183, CCDC57, CCDC62, CCDC69, CCDC88C, CCDC92, CCK, CCL13, CCND1, CCND2, CCNE2, CCNJL, CCT6A, CD70, CD81, CD9, CDC14B, CDC16, CDC42BPB, CDC42EP5, CDCA8, CDH11, CDH18, CDH22, CDH6, CDIP1, CDK18, CDK2AP2, CDK5RAP2, CDK6, CDKL2, CEACAM16, CEL, CENPB, CENPS, CEP72, CEP85L, CERS4, CFAP100, CFAP184, CFAP251, CFAP276, CFAP45, CFAP58, CFAP65, CGRRF1, CHCHD10, CHCHD6, CHD5, CHID1, CHLSN, CHN2, CHPF, CHRNG, CIAO3, CIART, CIDEA, CIMIP2C, CIRBP, CIT, CKB, CLCN1, CLCN7, CLDN11, CLDN25, CLDND1, CLEC16A, CLIC4, CLIC6, CLN8, CLP1, CLSTN1, CMTM5, CMYA5, CNDP1, CNGA1, CNKSR3, CNNM1, CNRIP1, CNTN2, CNTN4, CNTNAP4, COA7, COBL, COL11A2, COL12A1, COL19A1, COL23A1, COL4A1, COL5A1, COL6A1, COL6A3, COL9A2, COLGALT2, COPG1, COPS3, COPZ1, COQ8A, CORO1C, CORO6, CORO7, COTL1, COX6A1, COXFA4L2, CPAMD8, CPAP, CPEB1, CPEB4, CPNE1, CPNE2, CPNE4, CPOX, CPSF3, CPT1C, CPVL, CPXM2, CR1L, CRACR2B, CRAMP1, CRCT1, CREB5, CRIP1, CRISP2, CRISPLD2, CRK, CRY2, CRYAB, CSMD1, CSMD2, CSMD3, CSNK1D, CSRP2, CTBP1, CTBP2, CTDP1, CTNS, CTSF, CUL1, CUX1, CXCL12, CYFIP1, CYP26B1, CYP2E1, CYP2U1, CYP3A4, CYP51A1, DAB2IP, DACT2, DAPK2, DAPK3, DARS1, DBNDD2, DCAF12, DCAF4L2, DCAKD, DCHS2, DCLK2, DCSTAMP, DCTN1, DCTPP1, DCUN1D2, DDA1, DDR1, DEF8, DEGS2, DELE1, DEMA1, DENND11, DENND3, DESI2, DGKE, DGKI, DGKQ, DGLUCY, DHCR24, DHRS1, DHRS12, DICER1, DIO2, DIP2C, DIRAS3, DISP3, DIXDC1, DLEU7, DLG4, DLGAP2, DLL1, DLX3, DLX5, DMKN, DMPK, DNAH17, DNAJA4, DNAJB5, DNAJB6, DNAJC15, DNAJC18, DNAJC6, DNALI1, DOCK1, DOCK2, DOCK5, DOCK6, DOCK9, DOHH, DOK6, DPF1, DPP9, DPPA5, DPYSL4, DRC9, DRD4, DRD5, DSC3, DSG2, DST, DTNA, DTNB, DTNBP1, DTX4, DUSP1, DUSP10, DUSP22, DUSP6, DUSP7, DYNC1I1, EBF1, EBF2, EBF3, ECE2, ECHDC2, ECHS1, EDAR, EDC4, EDNRB, EDRF1, EEFSEC, EFNB2, EFR3A, EGFR, EHD4, EIF2AK1, EIF2AK4, EIF3M, EIF4A3, EIF4E, EIPR1, ELAPOR2, ELAVL3, ELFN2, ELL, ELL2, ELMO1, ELMOD3, ELSPBP1, EML2, EML3, EML6, EMP3, ENOX1, ENPP1, ENPP5, ENTREP2, EP400, EPAS1, EPB41L4B, EPHB2, EPN1, EPS8L2, ERBB3, ERBB4, ERCC2, ERMN, ESPL1, ESRP2, ESRRA, ESRRG, ESYT2, ESYT3, ETV7, EVI5L, EXOC2, EXOC3L2, EXOC7, FA2H, FAAH, FADS1, FAIM, FAM107A, FAM107B, FAM110B, FAM131A, FAM131B, FAM167A, FAM170A, FAM174B, FAM187B, FAM20C, FAM219A, FAM47E, FAM53A, FAM53B, FAM8A1, FAR1, FAT1, FBRSL1, FBXL18, FBXO21, FBXO27, FBXO30, FBXW11, FBXW2, FBXW8, FCGRT, FCHO1, FER1L6, FEZ1, FGF1, FGF14, FGF21, FGF9, FGFR2, FGR, FHIP2A, FHIP2B, FHL2, FIS1, FLII, FLRT2, FNBP1, FNDC3A, FOLH1, FOXC2, FOXD2, FOXD3, FOXE1, FOXF1, FOXF2, FOXI2, FOXK1, FOXK2, FOXL1, FOXM1, FOXN3, FRA10AC1, FRAS1, FRAT1, FRMD4A, FRMD4B, FRMPD2, FUT8, FXYD7, FZD5, FZD7, G0S2, GAA, GABRB3, GABRD, GABRG1, GAK, GAL, GALC, GALNS, GALNT13, GALNT9, GALR1, GAPDHS, GAPVD1, GAREM2, GAS7, GATA4, GATA5, GATA6, GBA1, GCLC, GCNT2, GDAP1, GDF9, GDNF, GEMIN7, GFI1, GFPT1, GGA2, GIPC1, GIPR, GJA5, GJD3, GLDN, GLI3, GLI4, GLIS1, GLIS2, GLRA1, GLUD1, GNA12, GNAI1, GNG7, GOT2, GPC1, GPC5, GPLD1, GPR137B, GPR153, GPR176, GPR19, GPR37, GPR45, GPR68, GPR85, GPR88, GPRC5B, GPRC5C, GPSM3, GPT2, GRHL2, GRID1, GRIK4, GRIN1, GRK4, GRK5, GRM2, GRTP1, GSPT1, GSTO2, GSX1, GSX2, GTF2A2, GUCY1A1, GUCY1A2, GUCY1B1, GUCY2D, H2AC11, H3-4, H6PD, HAPLN2, HDAC10, HDAC4, HECW1, HEG1, HES1, HEXIM2, HEY1, HHAT, HHATL, HHIP, HIBCH, HIP1R, HIPK2, HIVEP3, HK1, HLA-A, HLA-B, HLA-C, HLA-DMA, HLA-DMB, HLA-DOA, HLA-DOB, HLA-DPB1, HLA-DQB2, HLA-DRA, HLA-DRB1, HLA-F, HLCS, HLTF, HMGA2, HNF1B, HOPX, HORMAD2, HOXA2, HOXA3, HOXA4, HOXA5, HOXA7, HOXB1, HOXB3, HOXB8, HOXC11, HOXC4, HOXD9, HR, HS3ST2, HS3ST3B1, HS6ST3, HSBP1L1, HSD17B7, HSF4, HSP90AB1, HSPA1B, HSPA2, HSPA9, HSPG2, HTR3C, HTRA1, HUNK, HYCC1, IARS2, IDUA, IER3, IFITM2, IGF1R, IGF2R, IGLON5, IGSF11, IHO1, IKZF3, IL36A, IL36R, IL37, IL38, IL7, INF2, INPP5A, INS-IGF2, INSL3, INSM2, IPMK, IQCH, IRAG2, IRGC, IRX4, IRX5, ISLR2, ISOC1, ISOC2, ITFG2, ITGA2, ITGA7, ITPKB, ITPR1, IVNS1ABP, IZUMO2, JAG2, JAKMIP3, JAM3, JARID2, JAZF1, JPH3, JPH4, JSRP1, KAT5, KCNA2, KCNA4, KCNAB1, KCNAB2, KCNG1, KCNG2, KCNH7, KCNJ1, KCNJ9, KCNK13, KCNMA1, KCNN4, KCNQ1, KCNU1, KCP, KDM2B, KDM4B, KHDRBS2, KHDRBS3, KIAA0513, KIAA1549, KIF18B, KIF1A, KIF21B, KIF25, KIF26A, KIF3A, KIF5C, KIFC3, KIRREL3, KLF1, KLF12, KLF16, KLHDC4, KLHL2, KLHL25, KLHL28, KLHL29, KLHL32, KMT2C, KNDC1, KRT10, KRT37, KRT7, KY, LAMA2, LAMB1, LAMB2, LANCL2, LARP1B, LAX1, LCK, LCLAT1, LCN10, LDB3, LDHA, LDHD, LDLRAD4, LDLRAP1, LGI2, LGI3, LGI4, LGR5, LHPP, LHX6, LIFR, LIG4, LIMCH1, LIMD1, LINGO3, LIPA, LIPE, LMF1, LMLN, LMNB2, LMO4, LMTK1, LMX1A, LMX1B, LONRF2, LPAR1, LPAR5, LPIN1, LPP, LRFN5, LRIG1, LRP12, LRP1B, LRP2, LRP4, LRPAP1, LRRC43, LRRC71, LRRC8B, LRRC8C, LRRC8D, LRRFIP1, LRWD1, LSM12, LSMEM1, LTBP1, LTBP3, LTBP4, LURAP1, LYG1, LYPD1, LYPD6, LZTFL1, LZTS2, MACROD1, MACROH2A1, MAD1L1, MAG, MAL, MAML3, MAMSTR, MAN2A1, MAN2A2, MANBA, MAP1B, MAP2K3, MAP2K6, MAP3K10, MAP3K11, MAP4K1, MAP4K4, MAP4K5, MAP6D1, MAP7, MAPRE2, MAPT, MARCHF1, MARCHF11, MARCHF8, MARCKS, MARK1, MAST3, MAT1A, MATR3, MB21D2, MBNL1, MBNL2, MCC, MCF2L, MCPH1, ME2, ME3, MEA1, MECOM, MED24, MEGF10, MEGF11, MEGF6, MEIS2, MET, METTL16, METTL17, METTL26, METTL9, MEX3D, MFAP3, MFSD1, MFSD6, MGAT5, MGAT5B, MGMT, MICAL2, MICB, MICU3, MINAR1, MISP, MITF, MKI67, MKLN1, MKRN2, MKX, MLST8, MLXIPL, MLYCD, MMP17, MNS1, MNT, MNX1, MOBP, MOG, MPL, MPZ, MPZL1, MRNIP, MRPL21, MRPL39, MRPL48, MSI2, MSRA, MSRB2, MT1E, MT3, MTA1, MTARC1, MTCL2, MTHFSD, MTMR11, MTMR7, MTRR, MTSS1, MTSS2, MTURN, MTUS1, MUC16, MUC4, MUCL3, MXI1, MYCBP, MYLK, MYO15A, MYO16, MYO18A, MYO1D, MYO1E, MYO1F, MYO1G, MYO1H, MYO7A, MYO9B, MYORG, MYRF, N4BP2L2, NAA60, NAAA, NAALADL2, NAGLU, NALCN, NAP1L5, NAT9, NAV1, NBR1, NCAM1, NCAPD3, NCOA4, NCOA7, NCOR2, NDC80, NDFIP1, NDRG4, NDUFS7, NEK2, NEU1, NEUROD1, NEUROD6, NFATC1, NFATC4, NFIX, NGF, NGFR, NHLH2, NHLRC1, NHSL3, NINJ2, NIPA2, NIPAL3, NIPAL4, NKX2-1, NKX3-1, NKX6-1, NKX6-2, NLE1, NLRX1, NMB, NME3, NMNAT2, NMNAT3, NMS, NOC2L, NOC4L, NOL10, NOL3, NOP56, NOS1, NOSIP, NOTCH3, NOTCH4, NOX4, NPAS3, NPDC1, NPPC, NPRL3, NPSR1, NPY1R, NREP, NRIP2, NRTN, NRXN1, NSD1, NSUN2, NT5C1A, NTF3, NTM, NTN1, NUAK1, NUB1, NUCB2, NUP188, NUP85, NWD1, NXN, NXPH4, NYAP1, NYAP2, OASL, OBSCN, OBSL1, OCA2, ODF2L, ODR4, OLFM1, OLFM3, ONECUT2, OPA3, OPN4, OR10G3, OR10X1, OR1B1, OR2L13, OR2Z1, OR4C15, OR6K6, ORAI2, ORM2, OSBPL3, OSBPL5, OSCAR, OSGIN1, OSR2, OXA1L, P2RX7, P4HA2, P4HB, PACRG, PADI3, PADI6, PALMD, PAMR1, PAOX, PAX8, PBX1, PCBP4, PCDH20, PCDHB3, PCDHB9, PCDHGA2, PCDHGA4, PCDHGB5, PCGF6, PCID2, PCOLCE, PCSK6, PCYOX1, PDCD1, PDCD2, PDCL3, PDE1C, PDE4B, PDE4D, PDE6B, PDE8B, PDGFA, PDGFD, PDHA2, PDIA2, PDILT, PDLIM2, PDLIM3, PDXK, PEBP4, PECR, PELI2, PENK, PEPD, PER1, PEX14, PEX5L, PFKFB3, PGAP2, PGBD5, PGF, PGGHG, PHACTR1, PHLDA1, PHPT1, PHYH, PHYHIPL, PHYKPL, PID1, PIEZO1, PIEZO2, PIGZ, PIK3R5, PIP, PIP4K2A, PIP5K1C, PITPNC1, PITRM1, PITX3, PLA2G2F, PLAAT1, PLAAT3, PLCB2, PLCG2, PLCXD3, PLEC, PLEK, PLEKHG1, PLEKHG5, PLEKHH1, PLIN3, PLIN5, PLPP2, PLPPR3, PLXNC1, PMM2, PNKD, PNMA1, PNMA2, PNMA8B, PNMT, PNPLA6, PODXL, POLD1, POLE, POLR3D, POLR3K, PON1, POPDC1, POPDC3, POU2AF3, POU2F3, POU3F3, POU5F1, PPM1D, PPM1H, PPP1CC, PPP1R14A, PPP1R16B, PPP1R1C, PPP1R3B, PPP1R9A, PPP2R2C, PPP2R3C, PPP3R2, PPP5C, PPT2, PRAG1, PRDM16, PRDM6, PRDM7, PRDM8, PRELID2, PREX1, PRICKLE2, PRIMA1, PRKAG2, PRKAR1B, PRKAR2A, PRKCA, PRKCZ, PRKG1, PRKN, PRMT1, PROM1, PROX1, PRPH, PRPS1L1, PRR18, PRR4, PRR5L, PRR7, PRRC2A, PRRT1, PRRX1, PRSS22, PRSS54, PSD3, PSORS1C1, PTAFR, PTDSS2, PTGDS, PTGES3, PTGFRN, PTH1R, PTMA, PTN, PTP4A2, PTPN2, PTPN4, PTPN5, PTPRE, PTPRF, PTPRG, PTPRN2, PTPRS, PWWP2B, PXDN, PXK, PYY, QDPR, RAB11FIP3, RAB27B, RABGAP1, RABL6, RACK1, RAD1, RAD54L2, RADIL, RAI14, RALB, RALGDS, RALGPS1, RAPGEF3, RAPGEF6, RASA1, RASA3, RASD1, RASGEF1A, RASGRF1, RASGRF2, RASSF4, RAVER1, RBFOX1, RBFOX3, RBM18, RBM33, RBM34, RBM44, RCVRN, RDM1, RECK, RECQL5, REL, RET, RFLNA, RFWD3, RFX8, RGCC, RGL2, RGMB, RGS12, RGS14, RGS7BP, RGS9BP, RHBDF2, RHEB, RHOB, RHOQ, RHOU, RILPL1, RIMS3, RIPK4, RIPPLY2, RIT2, RMDN2, RND3, RNF103, RNF112, RNF122, RNF130, RNF135, RNF141, RNF152, RNF168, RNF170, RNF2, RNF207, RNF213, RNF220, RNF39, RNFT2, RNH1, ROR1, RPA1, RPL17, RPL37, RPS6KA2, RPS6KL1, RPTOR, RTN1, RTN4RL1, RUNDC3B, RUNX2, RUNX3, RXRB, RYBP, SAC3D1, SALL1, SAMD11, SAMD12, SAMD13, SAP130, SCAMP2, SCAMP5, SCARB2, SCD, SCD5, SCFD1, SCG5, SCGB3A2, SCHIP1, SCLY, SCNM1, SCOC, SDK1, SDK2, SDS, SEC14L1, SEC31B, SEC61A2, SEMA3B, SEMA4B, SEMA5A, SEMA5B, SEMA6A, SEMA6D, SEPHS2, SEPTIN8, SERAC1, SERINC5, SERP2, SERPINA5, SERTM1, SETBP1, SF3A2, SFPQ, SFRP2, SFSWAP, SFXN4, SGCD, SGSM3, SGTA, SH2B3, SH2D1B, SH2D4A, SH3BP4, SH3BP5, SH3GL1, SH3GL3, SH3GLB1, SH3PXD2A, SH3PXD2B, SHANK1, SHANK2, SHBG, SHCBP1L, SHISA2, SHISA6, SHPK, SIK3, SIPA1L2, SIRT5, SIRT7, SLC10A6, SLC11A2, SLC12A2, SLC13A3, SLC15A4, SLC16A1, SLC16A3, SLC16A8, SLC1A2, SLC1A7, SLC20A1, SLC22A1, SLC22A14, SLC22A23, SLC22A5, SLC23A1, SLC24A2, SLC24A5, SLC25A10, SLC25A21, SLC25A23, SLC25A31, SLC25A37, SLC25A38, SLC27A1, SLC30A10, SLC31A2, SLC34A2, SLC35B3, SLC36A1, SLC44A2, SLC45A3, SLC4A1AP, SLC4A5, SLC4A8, SLC51B, SLC5A11, SLC5A8, SLC60A1, SLC6A5, SLC7A14, SLC8A1, SLC9A3, SLFN13, SLIT1, SLITRK1, SMAD5, SMAP2, SMARCA4, SMIM24, SMOC2, SMURF1, SMYD2, SMYD3, SMYD5, SNCA, SND1, SNED1, SNRNP40, SNX11, SNX17, SNX29, SNX31, SNX6, SOBP, SOCS1, SORBS2, SORCS2, SORD, SOS2, SOX18, SOX21, SPAG1, SPAG5, SPATA13, SPATA20, SPATA6, SPATA9, SPATS2L, SPDL1, SPDYC, SPHKAP, SPI1, SPNS2, SPOCK2, SPON2, SPSB1, SPTB, SPTBN1, SPTBN4, SRCIN1, SRD5A2, SRGAP3, SRL, SSC4D, SSRP1, SSTR4, ST18, ST3GAL1, ST3GAL3, ST6GAL1, ST6GALNAC5, ST7, ST8SIA1, ST8SIA5, STAC, STARD13, STK11IP, STMN1, STMN4, STOX2, STUM, STX2, SUB1, SUCLA2, SULF1, SULT2B1, SUN3, SUSD1, SVOPL, SYNDIG1L, SYNE1, SYNGAP1, SYNJ2, SYNM, SYNPO, SYNPO2, SYT1, SYT11, SYT12, SYT16, SYT8, SYTL1, TAAR5, TACC2, TAGLN3, TALDO1, TANC1, TAPBPL, TARS3, TAS1R3, TBC1D1, TBC1D16, TBC1D2, TBC1D4, TBCD, TBCE, TBX15, TBX2, TBX3, TBXT, TCAF1, TCTN1, TEAD3, TECPR1, TECPR2, TENM4, TESC, TEX264, TEX29, TEX44, TF, TFAP2B, TFDP1, TFEB, TGFB1I1, TGFBR2, THAP3, THBS2, THEM6, THEMIS2, THOP1, THRB, THSD7A, TIGD6, TIMELESS, TIMP2, TIPE3, TJP2, TLE4, TLR2, TM4SF1, TM9SF2, TMC6, TMCC1, TMCC2, TMCC3, TMEFF2, TMEM106C, TMEM114, TMEM117, TMEM125, TMEM131L, TMEM132B, TMEM132C, TMEM132D, TMEM132E, TMEM139, TMEM161B, TMEM17, TMEM175, TMEM201, TMEM243, TMEM244, TMEM26, TMEM263, TMEM41B, TMEM44, TMEM51, TMEM63C, TMOD2, TMTC2, TMTC4, TNFAIP2, TNFRSF1B, TNFSF11, TNIK, TNK1, TNKS2, TNNI3, TNNT3, TNP1, TNRC6C, TNS2, TNXB, TOLLIP, TOP1MT, TOR3A, TOR4A, TOX, TP53I13, TP73, TPBG, TPO, TPPP, TPRX1, TRAF3IP2, TRAF7, TRAIP, TRAPPC12, TRAPPC9, TREX1, TRIB1, TRIL, TRIM2, TRIM26, TRIM39, TRIM44, TRIM55, TRIM6-TRIM34, TRIM67, TRIM72, TRIO, TRIP12, TRPM4, TRPS1, TRPV3, TSKU, TSPAN12, TSPAN5, TSPAN8, TSPYL4, TSSC4, TTBK1, TTC22, TTC39A, TTC7A, TTC7B, TTF1, TTLL13, TTYH1, TTYH2, TUBA1C, TUBB, TUBGCP5, TULP4, TUSC1, TVP23A, TVP23C, TXNDC11, TXNDC17, TYRO3, UBASH3B, UBE2E2, UBE2E3, UBE2G1, UBE2QL1, UBE2T, UBE2U, UBN1, UCHL3, UCP2, UFC1, UGT8, UHRF1, UNC119B, UNC5C, UNC5CL, UNG, UPP1, UQCC4, UQCRC1, UQCRQ, USP22, USP33, USP44, USP48, UST, UTP25, UTRN, UVSSA, VDAC2, VENTX, VIPR2, VLDLR, VPS37B, VPS53, VPS72, VTI1A, VWA5B2, VWA8, VXN, WBP1L, WDFY2, WDR18, WDR20, WDR27, WDR35, WDR45B, WDR73, WDR82, WDR83OS, WDR90, WDR97, WFIKKN2, WHRN, WIPF1, WNK2, WNK4, WNT1, WNT4, WNT6, WRAP73, WWOX, WWP2, WWTR1, XKR4, XKR6, XXYLT1, XYLT1, YPEL2, ZBTB18, ZBTB3, ZBTB43, ZBTB44, ZBTB46, ZC2HC1C, ZC3H11A, ZCCHC14, ZDHHC12, ZDHHC13, ZDHHC14, ZDHHC20, ZEB2, ZFAT, ZFP36L1, ZFP36L2, ZFP41, ZFP57, ZIC5, ZIM3, ZMIZ1, ZMYND11, ZMYND15, ZNF135, ZNF14, ZNF141, ZNF146, ZNF148, ZNF200, ZNF205, ZNF215, ZNF232, ZNF236, ZNF267, ZNF287, ZNF300, ZNF385A, ZNF417, ZNF418, ZNF423, ZNF442, ZNF487, ZNF501, ZNF517, ZNF532, ZNF566, ZNF570, ZNF577, ZNF579, ZNF598, ZNF605, ZNF610, ZNF649, ZNF721, ZNF727, ZNF790, ZNF827, ZNF841, ZNF844, ZNF875, ZSCAN1, ZSCAN18, ZSCAN2

Column: 41380_2026_3686_MOESM2_ESM.xlsx-S_Table_4_3_HIPPO-grey60-Unnamed_1
Genes (1327): AAAS, ABCA2, ABCA3, ABCB1, ABCC5, ABHD16A, ABHD17C, ABHD5, ABL1, ABR, ABRAXAS1, ABTB3, ACACA, ACOXL, ACSF3, ACSL1, ACVR1C, ADAM12, ADAM18, ADAMTS2, ADAMTS20, ADAMTSL2, ADAP1, ADARB2, ADCY3, ADGRA1, ADGRD1, ADGRL2, ADIPOR1, ADIPOR2, ADRA1B, AFAP1, AFG2B, AFMID, AGAP1, AGBL1, AGPAT4, AHNAK, AIM2, AIRE, AKAP12, AKAP8, ALDH1L2, ALK, ALPG, ALPK1, ALPL, ALX4, AMOTL2, ANK1, ANKH, ANKRA2, ANKRD13A, ANKRD34C, ANKRD55, ANKRD9, ANLN, ANO1, ANO2, ANXA13, ANXA6, AP2A2, AP2S1, AP4B1, APLP2, APTX, ARB2A, ARFGEF3, ARHGAP26, ARHGEF10, ARHGEF3, ARID1B, ARID5B, ARIH2, ARMH1, ARRDC2, ARRDC4, ASAP3, ASB1, ASB15, ASB7, ASCL1, ASPG, ASPRV1, ATP10A, ATP11A, ATP1B1, ATP2B4, ATXN2L, AVEN, AVP, B3GNT7, BAG6, BAIAP2, BANP, BARD1, BAZ2A, BBX, BCDIN3D, BCL2L10, BCL2L11, BCL6, BDH1, BDH2, BDKRB1, BDKRB2, BHLHE22, BHLHE41, BIN1, BMP3, BMPER, BOK, BRCA1, BRD2, BRDT, BRSK2, BTRC, C10orf88, C10orf90, C11orf71, C16orf46, C16orf82, C1QL3, C1QTNF12, C1orf116, C1orf198, C2, C2orf78, C5orf47, C6orf52, C7orf25, C7orf33, CABYR, CACNA1C, CACNA1E, CACNA1H, CADM3, CALCB, CALCOCO1, CALD1, CALHM4, CALML3, CAMSAP1, CAMTA1, CANX, CARD11, CARD19, CARNS1, CARS2, CASZ1, CATSPER2, CATSPER4, CAV1, CAVIN3, CBFA2T3, CBR1, CCAR2, CCDC102A, CCDC107, CCDC141, CCDC150, CCDC152, CCDC169, CCDC33, CCDC60, CCDC88B, CCDC88C, CCDC92, CCKAR, CCL28, CCNE1, CCNL2, CD14, CD8B, CDC42BPB, CDCA7, CDH23, CDK18, CDK2AP1, CDKL1, CDX1, CDYL2, CELSR3, CENPN, CEP43, CEPT1, CFAP65, CFAP68, CH25H, CHI3L2, CHLSN, CHN2, CHRM2, CHST11, CHST2, CIROZ, CIT, CLASP1, CLCN7, CLEC16A, CLEC2L, CLEC4C, CLEC4E, CLINT1, CLK4, CLMN, CMA1, CMIP, CMKLR1, CMTM6, CNIH2, CNIH3, CNKSR3, CNR1, CNST, CNTN2, CNTN5, CNTNAP2, CNTNAP4, COBL, COIL, COL11A1, COL11A2, COL18A1, COL23A1, COL24A1, COL5A1, COL6A6, COL9A2, COLEC10, COLGALT2, COLQ, COMMD8, COPA, COPS4, COQ10A, COQ5, CORO2B, COX19, COX20, COX6C, COX7A2L, CPNE2, CPNE6, CPOX, CPQ, CPT1C, CRAMP1, CREBBP, CRIPT, CRISPLD2, CRLF1, CRYGB, CRYL1, CS, CSMD3, CSTA, CTBP1, CTBP2, CTDSP2, CTDSPL, CTNND2, CTTN, CTU1, CTXN1, CUX1, CUX2, CWF19L1, CXCL12, CXXC5, CYB561, CYFIP1, CYP1B1, CYP7B1, DAAM1, DACH1, DAGLB, DAPK1, DAZAP1, DCHS2, DCLK1, DCLK2, DCST1, DCTD, DCUN1D4, DDR1, DENND1A, DGKD, DGKE, DGKQ, DGLUCY, DHCR24, DHRS11, DHRS12, DHX16, DHX37, DHX58, DICER1, DIP2C, DIRAS3, DIS3, DKK2, DLGAP2, DLGAP5, DLK1, DLL1, DLX1, DMAC2, DMRT3, DMRTB1, DNAH11, DNAH17, DNAJC22, DNMT3A, DOCK1, DOCK5, DOCK9, DOK7, DPP10, DPP6, DPPA5, DPYSL2, DPYSL3, DPYSL4, DRC12, DRC5, DRC7, DSCAML1, DTX4, DTYMK, DUSP1, DUSP22, DUSP26, DUSP29, DUSP7, DYNC1H1, DYNC1I2, DYNC2LI1, EBF3, ECE1, ECRG4, EDNRB, EFS, EGFR, EGR2, EIF2B2, EIF3A, EIPR1, ELAVL3, ELL2, ELMO1, ELOVL3, ELOVL5, EME1, EML1, EML3, EML6, EMX1, ENTREP2, ENY2, EP400, EPB41L3, EPB41L4B, EPHA4, EPHB2, EPS8, EPSTI1, ERC1, ERGIC1, ERI3, ERICH1, ERMP1, ESR1, EVA1A, EWSR1, EXOC2, EXOSC6, EXTL3, EYA4, F11R, F13A1, F7, FAAP20, FABP6, FAF1, FAM107B, FAM124A, FAM124B, FAM131A, FAM131C, FAM13C, FAM161A, FAM171A1, FAM174B, FAM177A1, FAM20B, FAM20C, FAM3D, FAM53B, FAT1, FAT3, FBP1, FBXO17, FBXO32, FBXO44, FBXW8, FCN2, FCRL1, FES, FEZ1, FEZF1, FGD4, FGD5, FGF1, FGF18, FGF23, FGF3, FGF9, FGFR2, FHIP2A, FIG4, FIS1, FLNC, FLOT1, FLOT2, FMNL1, FMNL2, FNDC1, FNTB, FOXI1, FOXI3, FOXK1, FOXP1, FRK, FRMD3, FRS3, FSTL4, FTO, FUCA1, FUT8, FXR1, GAB1, GAB2, GABARAP, GABRD, GAK, GAL3ST2, GALM, GALNT9, GALNTL6, GALR2, GARIN1B, GARIN3, GATA4, GATA5, GBP6, GCN1, GET4, GFI1, GFRA1, GFRA3, GGN, GIMAP1, GJA8, GLB1L2, GLIS1, GLS2, GLT1D1, GNA11, GNG4, GNG7, GOLGA3, GOLGA7B, GPR19, GPR20, GPRIN2, GRAMD1B, GREB1, GRIK2, GRIP1, GRIP2, GRK5, GRK7, GSG1L, GSTO1, GTF3A, GXYLT2, H1-4, H2AC11, H2AC4, H2AC8, H2BC1, H2BC3, H3C10, H3C3, H4C1, H4C11, H4C13, H4C3, H4C5, HACL1, HCFC2, HDAC4, HDAC5, HDLBP, HENMT1, HERC4, HIP1, HIP1R, HIPK2, HIVEP2, HIVEP3, HLA-C, HLA-DMA, HLA-DMB, HLA-DOA, HLA-DPA1, HLA-DQA2, HLA-F, HLTF, HLX, HMGCS1, HMOX2, HNRNPF, HNRNPK, HOGA1, HOXC4, HPCAL1, HPCAL4, HS3ST1, HSPA1B, HSPA1L, HYKK, ICE2, IDUA, IER3, IFITM3, IFT46, IGF1R, IGF2BP3, IGFBP5, IGFN1, IGSF9B, IHO1, IKZF1, IL15, IL1R2, IL36R, IL6, INAVA, INF2, INPP5A, INPP5F, INSIG2, INSL3, IQCF6, IRF8, IRS2, IRX1, ITGA1, ITGA2, ITGB5, ITIH4, ITPKB, IVNS1ABP, JADE2, JAG2, JAKMIP3, JARID2, JPH4, JRK, KANK4, KAT2A, KBTBD11, KCNA1, KCND2, KCNE1, KCNJ1, KCNJ10, KCNJ8, KCNK9, KCNQ1, KCNQ3, KCTD12, KDM4A, KHDC1, KIAA0319, KIAA1191, KIAA1217, KIAA1549L, KIF1B, KIF25, KIF26A, KIF2C, KIF5C, KIF9, KIRREL1, KIRREL3, KLC1, KLF15, KLF5, KLHL24, KLHL29, KLHL42, KLHL6, KLK9, KMO, KMT5B, KNDC1, KPNB1, KRAS, KRT4, KRT86, KYNU, LAMP1, LAP3, LARGE2, LARP4B, LCE1E, LCORL, LDB3, LEFTY2, LGALS8, LGI3, LHCGR, LHFPL6, LHPP, LIN54, LINS1, LIPE, LITAF, LMF1, LMO7, LMTK2, LONP2, LPXN, LRBA, LRGUK, LRIF1, LRIG1, LRMDA, LRP2, LRRC2, LRRC55, LRRK1, LRTM2, LSP1, LY6G5C, LY9, LYPD5, LZTS2, MAB21L2, MACIR, MAD1L1, MAEA, MAG, MAGI2, MAL2, MAML1, MAN2A1, MAP1B, MAP1S, MAP2K3, MAP3K6, MAP4K4, MAP7, MAP7D1, MAPK3, MAPK8IP2, MAPK8IP3, MARCHF8, MARCKS, MARF1, MAST3, MAU2, MBNL2, MBOAT1, MCC, MCF2L, MECOM, MED19, MED28, MEDAG, MEGF6, MEIOC, MEIS1, MELTF, MFSD2B, MGAT5, MGMT, MICAL2, MICAL3, MIDEAS, MIER3, MIMS1, MINDY1, MKLN1, MKNK2, MKRN2, MMEL1, MMP15, MMP17, MMP26, MOAP1, MOBP, MOCS1, MOG, MORN1, MPHOSPH6, MRPL28, MS4A7, MSLN, MTARC1, MTIF3, MTO1, MTOR, MTR, MTRF1, MTSS1, MTUS1, MTX2, MUC4, MVB12B, MYC, MYLK, MYO16, MYO1E, MYO5A, MYO7A, MYOM2, MYPOP, MYRF, MYT1L, NAA60, NADK, NAT16, NAV2, NBL1, NCAPD3, NCK2, NCOA4, NCOA7, NDC1, NDE1, NDUFS6, NECAP1, NEDD4L, NEK10, NEK4, NEU1, NEU4, NEUROD6, NFASC, NFATC1, NFIC, NHEJ1, NIBAN2, NID1, NINJ2, NINL, NIPA1, NIPAL4, NLRP14, NMRAL1, NMUR1, NOP10, NOS1AP, NOSIP, NOTCH1, NPAP1, NPAS2, NPB, NPR3, NPY, NR3C1, NRBP1, NRG1, NRN1, NRP2, NRSN1, NSD2, NSUN4, NT5DC3, NTRK2, NUDCD2, NUDCD3, NUDT1, NUP54, NUS1, NUTF2, NXPE3, OBSL1, OGDH, OPCML, OPN4, OPRD1, OR10C1, OR10G2, OR12D3, OR13A1, OR1S2, OR51B5, OR51G1, OR51Q1, OR52B4, OR52I2, OR5A1, OR5B12, OR6Q1, OSBPL1A, OSBPL5, OSMR, OTOF, OXCT1, PACRG, PACS2, PAFAH2, PAQR4, PARD6G, PARP2, PAX1, PAX5, PAX6, PBLD, PBX1, PC, PCBD2, PCBP4, PCDHGA2, PCSK6, PDE1C, PDE4D, PDE6B, PDGFA, PDGFRA, PDHX, PDIA2, PDLIM3, PDP1, PEBP4, PEX10, PEX5L, PFDN1, PFKFB3, PFKP, PGBD5, PGK2, PGLYRP4, PHF23, PIEZO1, PIGZ, PIK3R1, PIP4K2A, PIWIL1, PKD1L1, PKP3, PLA2G4E, PLCD1, PLCH2, PLEC, PLEKHG1, PLEKHG4B, PLEKHH1, PLSCR1, PNLDC1, PNMA2, PNMT, PNPLA6, POLR1A, POLR1H, PON1, PPARGC1B, PPIE, PPP1R35, PPP1R36, PPP1R3B, PPP2R2B, PPP2R2C, PRDM16, PRDM9, PREX2, PRIMA1, PRKAG2, PRKAR1B, PRKRA, PRLR, PRMT8, PRPF8, PRR16, PRR5L, PRRC2A, PRRX2, PRSS50, PSD3, PSKH2, PSRC1, PTF1A, PTGER4, PTGFRN, PTH1R, PTK2, PTP4A3, PTPRB, PTPRC, PTPRE, PTPRN2, PTPRS, PXDN, QDPR, QTGAL, RAB11FIP3, RAB29, RAB2B, RAB30, RAB35, RAB40B, RACGAP1, RAD51B, RAD54L, RAI14, RALB, RALGDS, RANGAP1, RAP1GAP2, RAPGEF1, RAPGEF2, RAPGEF5, RARB, RASA3, RASGEF1C, RASGRF1, RASGRF2, RASL12, RASSF1, RAX, RBFOX3, RBIS, RBM19, RBM6, RBMS1, RBP1, RBPJ, RCN1, RCOR1, RCVRN, RECQL5, RELN, RFLNA, RFLNB, RFT1, RFTN1, RFX5, RGS10, RGS22, RGS3, RHCE, RHOBTB1, RILP, RIMBP2, RIPPLY2, RNF144A, RNF146, RNF2, RNF220, RNF39, RNF4, ROR1, RORA, RP1, RPH3AL, RPL34, RPLP1, RPS27, RPS6KA2, RPSA, RPTOR, RSU1, RTN4, RUSF1, RYBP, RYR2, SALL1, SAMD12, SASH1, SATB1, SBNO2, SCAMP2, SCAMP5, SCAP, SCGB1A1, SCML4, SCN4A, SCUBE1, SDF4, SDK1, SEC14L1, SEC14L5, SEC61A2, SEMA4D, SEMA5A, SEMA6A, SEMA7A, SEPHS2, SEPTIN10, SERAC1, SERGEF, SERTAD2, SETD2, SFMBT2, SFRP1, SFSWAP, SFXN3, SGCE, SGMS1, SGTA, SH2D5, SH3BP4, SH3PXD2A, SH3RF3, SHANK1, SHANK2, SHB, SHISA3, SIN3B, SINHCAF, SIPA1, SIPA1L2, SIX3, SLC10A6, SLC12A4, SLC12A7, SLC13A3, SLC15A3, SLC16A10, SLC17A6, SLC22A23, SLC22A24, SLC24A2, SLC25A26, SLC27A6, SLC29A1, SLC2A1, SLC2A5, SLC2A7, SLC2A9, SLC38A10, SLC38A8, SLC45A3, SLC5A11, SLC5A6, SLC6A2, SLC6A3, SLC6A6, SLC6A9, SLC71A2, SLC8A1, SLCO3A1, SLFN12L, SMIM19, SMOC2, SMURF1, SMYD1, SMYD2, SNAPC1, SNED1, SNTG2, SNX27, SNX29, SNX30, SOAT2, SOBP, SOCS2, SOFU1, SORCS1, SORD, SOWAHA, SOX12, SOX17, SOX30, SP8, SPAG6, SPAG8, SPATA13, SPATA2L, SPATA3, SPATA6L, SPATA7, SPATS2L, SPDL1, SPG21, SPHKAP, SPINK5, SPMIP8, SPOCK1, SPON1, SPON2, SPRYD4, SPSB1, SPTBN1, SRCIN1, SRGAP2, SRSF10, SSBP3, SSC4D, SSR2, SSTR1, ST14, ST3GAL4, ST6GALNAC3, ST8SIA2, ST8SIA4, STAP1, STARD10, STARD13, STK10, STK17B, STK32C, STK40, STOX2, STPG4, STX18, SV2B, SVIL, SYBU, SYCP2L, SYNGAP1, SYNJ2, SYT1, SYVN1, TAF5L, TAFA5, TAGLN3, TAL1, TALDO1, TAP2, TAPBP, TARBP2, TARS3, TAS2R16, TASOR2, TBC1D4, TBC1D5, TBC1D8, TBCE, TBR1, TBX5, TCERG1L, TCF25, TCF7L2, TCN1, TCP11L2, TDRD9, TEAD4, TECTA, TEKT4, TENM4, TEP1, TERT, TEX55, TFAP2A, TFAP2E, TFCP2, TFDP1, TFEB, TGM4, THSD7B, TINAG, TLK1, TLN2, TLR3, TMC3, TMC6, TMCC2, TMED6, TMEM108, TMEM130, TMEM132C, TMEM139, TMEM141, TMEM14C, TMEM150C, TMEM167B, TMEM175, TMEM181, TMEM208, TMEM240, TMEM263, TMEM273, TMEM52, TMEM61, TMEM71, TMPRSS9, TMTC2, TNFRSF1B, TNFRSF25, TNFRSF8, TNK2, TNKS, TNS1, TNXB, TOX3, TP53BP2, TPH1, TPH2, TPO, TPPP, TPRA1, TPRG1L, TRAF3, TRAM1L1, TRAPPC12, TRAPPC2L, TRAPPC9, TRDMT1, TRIM10, TRIM29, TRIM31, TRIM40, TRIM46, TRIM71, TRPC4AP, TRPM1, TRPS1, TSPAN14, TSPAN4, TTC9, TTF1, TTL, TTLL2, TTLL5, TUBGCP5, TULP3, TUSC3, TWIST2, TXNIP, TXNRD1, TYK2, U2AF2, UBA52, UBAC2, UBE2H, UBTF, UEVLD, UGT1A10, UGT1A6, UGT3A1, UHRF1, ULK1, UNC13B, UNC5B, UNC5C, UPF1, UQCC3, USP13, USP31, USP38, USP45, UST, UTP23, UTP25, UVSSA, VCAN, VHL, VIPR2, VKORC1L1, VMO1, VPS37B, VSTM2A, VTCN1, VTI1A, VWA3A, WASHC5, WDFY2, WDR20, WDR25, WDR86, WDTC1, WIPF3, WIPI1, WIPI2, WNK2, WNT3A, WNT5A, WNT5B, WSCD1, WWOX, WWP2, XKR6, XPO6, XRRA1, YME1L1, YPEL2, YWHAG, ZAP70, ZBED8L, ZBTB12, ZBTB16, ZBTB38, ZBTB43, ZBTB7A, ZBTB8B, ZC3H3, ZCCHC10, ZCCHC24, ZCCHC4, ZEB2, ZFAT, ZFP57, ZFPM1, ZIC1, ZKSCAN1, ZMYM2, ZNF23, ZNF37A, ZNF408, ZNF423, ZNF492, ZNF605, ZNF668, ZNF670, ZNF691, ZNF727, ZNF792, ZNHIT2, ZNRF4, ZSCAN2, ZSCAN23

Column: 41380_2026_3686_MOESM2_ESM.xlsx-S_Table_5_Common_Probes-Unnamed_1
Genes (53): ABCA2, ADARB2, AFMID, AP2A2, ARRDC2, ASPRV1, ATP11A, BAIAP2, BIN1, CAV1, CBFA2T3, DOCK5, EGFR, FAM107B, FAM53B, FUT8, HDAC4, HIP1R, INPP5A, ITGA2, LGI3, LHPP, LIPE, MAD1L1, MAP7, MAST3, MBNL2, MYO1E, MYRF, PCSK6, PDGFA, PIGZ, PRR5L, PTGFRN, QDPR, RALB, RASA3, RASGRF2, ROR1, RPS6KA2, RYBP, SERAC1, SLC10A6, SLC45A3, SLC5A11, SNX29, SYNJ2, TBCE, TPPP, TRAPPC12, UNC5C, WDFY2, XKR6
